Paper: PMC11736282
Source: Rummagene, which extracts columns of genes from supplementary tables. Genes are given as human symbols even where the study used another organism, and not in the table's order.

Column: jptm-2024-09-14-Supplementary-Table-S1.pdf-1-CSC2A
Genes (17): AGAP2, ARV1, DSCAM, DUS2, ENO4, ERC2, FSBP, GALK2, IFIH1, MPP2, MUC5B, POLR3B, SRPX2, TECR, VAV2, XPO4, ZEB1

Column: jptm-2024-09-14-Supplementary-Table-S1.pdf-2-NANO3
Genes (15): ACAD9, BAAT, C2CD3, ECSIT, FOXM1, FRYL, KCND1, MOCS1, MPP3, PHRF1, PNOC, PRKDC, TJAP1, VCAN, ZBTB9

Column: jptm-2024-09-14-Supplementary-Table-S1.pdf-3-MOB3C
Genes (13): CPNE3, CUL1, E2F4, EZHIP, MOK, NDUFAF1, NPRL2, OR2A7, PRRC1, RSPH1, SIN3B, SRSF1, TRIT1

Column: jptm-2024-09-14-Supplementary-Table-S1.pdf-4-DRC11
Genes (12): ADA, GATD1, HJURP, IL23R, INVS, KLK6, N4BP1, NUP98, OR2B6, PPM1A, SGPP1, SMG7

Column: jptm-2024-09-14-Supplementary-Table-S1.pdf-6-RU2A
Genes (12): ADAT1, BAZ1A, BPTF, CPEB1, DDX51, GHR, GON4L, GSPT2, PARP12, SOX8, TMEM35A, TRNP1
